Paper: PMC7953049
Gene lists read by software from the paper's tables and supplementary files (Rummagene). Names were converted to human gene symbols, whatever the organism studied; row order is not kept.

Column: Data_Sheet_1.docx-2-Gene
Caption: CNV were deciphered. Last, related genes located in the GJB2 signal pathway were determined (**Supplementary Table 4**)  related genes located in the GJB2 signal pathway (Whole genome sequencing data of Family 1006983)  Click here for additional data file
Genes (9): PARP4, NALCN, TEX29, LOC101927375, GTF3A, FNDC3A, SACS, LATS2, LRRC63

Column: Data_Sheet_1.docx-3-Partner_candidate_id
Genes (11): ADCY9, TUBA3E, PRKCA, TJP1, SP1, GJC1, GUCY1A1, BRAF, GNAQ, TUBA1A, CLTB
